Paper: PMC8932067
Gene lists read by software from the paper's tables and supplementary files (Rummagene). Names were converted to human gene symbols, whatever the organism studied; row order is not kept.

Column: 12863_2022_Article_1034.nxml--TF_family
Genes (8): KLF1, KLF16, EGR1, SP2, SP3, EGR3, KLF5, ESR2
